Paper: PMC12837704
Source: Rummagene, which extracts columns of genes from supplementary tables. Genes are given as human symbols even where the study used another organism, and not in the table's order.

Column: biology-15-00120.nxml-Table_4-Gene
Genes (13): MT-CO1 MT-ND5 MT-CO2 MT-ND1 MT-CO3 MT-ND2 MT-CYB MT-ND4 MT-ATP6 MT-ND6 MT-ATP8 MT-ND3 MT-ND4L
